Paper: PMC11438824
Source: Rummagene, which extracts columns of genes from supplementary tables. Genes are given as human symbols even where the study used another organism, and not in the table's order.

Column: WJGS-16-2769.nxml-Table_1-Genes
Genes (12): HDGF, MTSS1, DKK1, RECK, HMGB1, PRR11, CUL4A, PKM, ADAM17, SPARCL1, PRDX1, TCF7
